Source: Rummagene, which extracts columns of genes from supplementary tables. Genes are given as human symbols even where the study used another organism, and not in the table's order.

Genes (1983): A4GALT, AARS1, AARS2, AASS, ABCA1, ABCA7, ABCB1, ABCB11, ABCB7, ABCC1, ABCC2, ABCC5, ABCC8, ABCD1, ABCG1, ABCG2, ABCG5, ABCG8, ACACA, ACAD10, ACAD11, ACAD8, ACAD9, ACADL, ACADM, ACADS, ACADSB, ACADVL, ACAT1, ACAT2, ACE, ACHE, ACLY, ACO1, ACO2, ACOX1, ACP1, ACP2, ACP3, ACP5, ACTA1, ACTB, ACTG1, ACTN3, ACTN4, ADA, ADAM10, ADAM17, ADAMTS13, ADAR, ADCY10, ADCYAP1, ADCYAP1R1, ADH5, ADI1, ADIPOQ, ADK, ADM, ADORA1, ADORA2A, ADRB2, AFG1L, AFG3L2, AFP, AGK, AGL, AGPS, AGRP, AGT, AGTR1, AGTR2, AGXT, AGXT2, AIF1, AIFM1, AIMP1, AK1, AK2, AKR1A1, AKR1B1, AKR1C2, AKR1D1, AKT1, AKT2, ALAD, ALAS2, ALB, ALDH1A1, ALDH1A3, ALDH1B1, ALDH2, ALDH3A2, ALDH4A1, ALDH5A1, ALDH6A1, ALDH7A1, ALDH9A1, ALDOA, ALDOB, ALG1, ALG12, ALG2, ALG3, ALG6, ALK, ALPL, ALPP, ALYREF, AMACR, AMBP, AMPD1, AMPD2, AMPD3, AMT, ANGPT1, ANGPT2, ANO5, ANPEP, ANXA11, ANXA2, ANXA5, AOC1, AP4B1, APAF1, APLN, APOA1, APOA5, APOB, APOC3, APOE, APOH, APOO, APOOL, APP, APRT, APTX, AQP1, AR, ARG1, ARG2, ARMS2, ARSA, ASIC1, ASL, ASS1, ATAD3A, ATAD3C, ATF5, ATIC, ATL1, ATM, ATOX1, ATP13A2, ATP1A1, ATP1A3, ATP23, ATP2B2, ATP2C2, ATP5F1A, ATP5F1B, ATP5F1D, ATP5F1E, ATP5IF1, ATP5MC1, ATP5MC2, ATP5MC3, ATP5ME, ATP5MF, ATP5MJ, ATP5MK, ATP5PB, ATP5PD, ATP5PF, ATP5PO, ATP6V0A1, ATP7A, ATP7B, ATPAF1, ATPAF2, ATRX, ATXN10, AUH, AURKA, AVP, AXL, B2M, B3GALNT2, B4GALT1, B4GALT2, B4GAT1, BACH1, BAK1, BAX, BCAT2, BCDIN3D, BCHE, BCKDHA, BCKDHB, BCL11A, BCL2, BCL2L1, BCL2L11, BCL6, BCS1L, BDNF, BECN1, BGLAP, BIN1, BIRC5, BLOC1S3, BLVRB, BLZF1, BMAL1, BMP1, BMP2, BMP6, BMP7, BNIP3, BOK, BOLA3, BPI, BRAF, BRCA1, BSG, BTD, BTN1A1, C19orf12, C1GALT1C1, C1QBP, C2, C3, C4A, C4B, C4BPA, C5, C5orf15, CA2, CA4, CA5A, CA9, CACNA1A, CACNA1C, CACNA1S, CALCA, CALR, CAMKMT, CAPN3, CARS2, CASK, CASP1, CASP3, CASP6, CASP7, CASP8, CASP9, CASR, CAT, CAV1, CAV3, CBL, CBLIF, CBS, CCK, CCL17, CCL2, CCL3, CCL5, CCN6, CCNA2, CCNB1, CCND1, CCND3, CCNG2, CD14, CD163, CD19, CD274, CD34, CD36, CD38, CD4, CD40, CD40LG, CD44, CD46, CD55, CD59, CD63, CD79A, CD8A, CDA, CDAN1, CDH1, CDH2, CDIN1, CDK1, CDK4, CDK5, CDK5RAP1, CDK6, CDKL5, CDKN1A, CDKN2A, CDKN2B, CDKN3, CEACAM3, CEACAM5, CEACAM7, CEBPA, CEBPB, CEL, CENPL, CEP89, CES1, CFAP410, CFB, CFH, CFHR1, CFHR3, CFHR5, CFI, CFLAR, CFTR, CGA, CGB3, CGB5, CGB7, CHAT, CHCHD1, CHCHD10, CHCHD2, CHCHD3, CHCHD4, CHCHD6, CHCHD7, CHDH, CHEK2, CHGA, CHI3L1, CHIT1, CHKA, CHKB, CHRM1, CHRNE, CHST6, CHUK, CISD2, CKB, CKM, CKMT1B, CKMT2, CLCN5, CLCN7, CLDN1, CLN8, CLPB, CLPP, CLPX, CLU, CLUH, CMC1, CNDP2, COA1, COA3, COA4, COA5, COA6, COA7, COA8, COASY, COG4, COG8, COL4A1, COL4A2, COL9A1, COL9A2, COL9A3, COQ10A, COQ10B, COQ2, COQ3, COQ4, COQ5, COQ6, COQ7, COQ8A, COQ8B, COQ9, COX10, COX11, COX14, COX15, COX16, COX17, COX18, COX19, COX20, COX4I1, COX4I2, COX5A, COX5B, COX6A1, COX6A2, COX6B1, COX6C, COX7A1, COX7A2, COX7A2L, COX7B, COX7C, COX8A, COXFA4, COXFA4L2, CP, CPOX, CPQ, CPS1, CPT1A, CPT2, CR1, CR2, CRAT, CREB1, CREM, CRH, CRP, CRPPA, CRYAB, CRYZ, CS, CSF1, CSF1R, CSF2, CSF2RA, CSF3, CSH1, CSH2, CSN1S1, CSN2, CSN3, CSRP3, CST3, CTLA4, CTNNB1, CTSB, CTSD, CTSG, CUBN, CXCL10, CXCL2, CXCL8, CXCR3, CXCR4, CYB5A, CYB5R3, CYBA, CYBB, CYC1, CYCS, CYP11A1, CYP1A1, CYP1A2, CYP27A1, CYP2C19, CYP2C9, CYP2D6, CYP2E1, CYP2U1, CYP3A4, CYP3A5, CYP3A7, CYP7B1, D2HGDH, DAG1, DAO, DAP3, DARS1, DARS2, DBH, DBT, DDAH2, DDC, DDHD1, DDHD2, DDIT3, DDR1, DECR1, DELE1, DENR, DES, DGAT1, DGKE, DGUOK, DHFR, DHODH, DHRS9, DHX30, DIABLO, DIAPH3, DIO1, DIO2, DIO3, DISC1, DLAT, DLD, DLG4, DMAC1, DMAC2, DMD, DMGDH, DMTN, DNA2, DNAH8, DNAJA3, DNAJC19, DNAJC30, DNASE1, DNM1, DNM1L, DNM2, DNMT1, DNMT3A, DNTT, DOLK, DPAGT1, DPP3, DPP4, DPYS, DRD2, DRD3, DRD4, DRP2, DSPP, DTNBP1, DTYMK, DYSF, EARS2, ECHDC2, ECHS1, ECM1, ECSIT, EDN1, EDN3, EDNRA, EEF2, EEF2K, EGF, EGFR, EGLN1, EGR1, EHMT2, EIF2AK4, EIF2B5, EIF2S1, EIF4E, EIF4EBP1, EIF6, ELAC2, ELANE, ELF5, ELN, EME2, ENDOG, ENO1, ENO2, ENO3, EP300, EPAS1, EPB41, EPB42, EPHA3, EPM2A, EPO, EPRS1, EPX, ERAL1, ERBB2, ERBB3, ERBB4, ERCC6, ERP27, ESR1, ESR2, ESRRA, ETFA, ETFB, ETFDH, ETFRF1, ETHE1, ETS1, ETV6, EXD2, F10, F12, F2, F2RL1, F3, F5, F8, F9, FA2H, FAAP100, FABP12, FABP2, FABP3, FABP4, FADD, FADS1, FADS2, FADS3, FANCI, FARS2, FAS, FASLG, FASN, FASTK, FASTKD1, FASTKD2, FASTKD5, FBLN1, FBP1, FBP2, FBXL4, FCER2, FCGR3A, FDX1, FDX2, FDXR, FGA, FGF2, FGF21, FGF8, FGFR1, FGFR2, FGFR3, FGR, FH, FHIT, FIBP, FIS1, FKRP, FKTN, FLAD1, FLCN, FLI1, FLNA, FLNC, FLT1, FLT3, FMC1, FMR1, FN1, FOLR1, FOS, FOXB1, FOXH1, FOXK1, FOXK2, FOXM1, FOXO1, FOXO3, FOXRED1, FSHR, FTO, FUCA1, FXN, G6PC1, G6PD, GAA, GAD1, GAL, GALC, GALK1, GALNT1, GALNT2, GALT, GAMT, GAPDH, GARS1, GAS1, GAST, GATA1, GATA2, GATB, GATC, GATM, GBE1, GC, GCDH, GCG, GCK, GCKR, GCLC, GCSH, GDAP1, GDAP1L1, GDF15, GDNF, GFAP, GFER, GFM1, GFM2, GGA2, GGT1, GH1, GHR, GHRH, GHRL, GJA1, GJB2, GJC2, GK, GK2, GLA, GLDC, GLO1, GLRX5, GLS, GLS2, GLUD1, GLUL, GMPPA, GNAS, GNE, GNRH1, GOT1, GOT2, GP1BA, GPD1, GPHN, GPI, GPT, GPX2, GPX3, GPX4, GPX5, GPX6, GPX7, GPX8, GRHPR, GRIA1, GRIN2A, GRIN2B, GRM5, GRP, GRSF1, GSK3B, GSR, GSTP1, GTF2H1, GTPBP1, GTPBP3, GTPBP6, GUSB, GYG2, GYS1, GYS2, GZMB, GZMM, H2AC14, H2AC18, H2AC20, H2BC1, H2BC21, H3-3B, H3C12, H3C13, H4C16, H4C6, H4C9, H6PD, HACE1, HADH, HADHA, HADHB, HAGH, HAGHL, HAMP, HAO1, HAO2, HARS2, HBA1, HBB, HBG2, HBS1L, HCAR1, HCCS, HCFC1, HDAC1, HDAC2, HDAC3, HDAC9, HEPH, HGF, HIBCH, HIF1A, HIGD1A, HIGD2A, HJV, HK1, HK2, HLA-DRB1, HLA-G, HLCS, HLTF, HMBS, HMGB1, HMGCL, HMGCR, HMGCS1, HMGCS2, HMOX1, HNF1A, HNF4A, HNRNPA1, HNRNPA2B1, HNRNPD, HNRNPU, HOGA1, HOMER1, HP, HPDL, HPRT1, HPS5, HRAS, HRG, HRH1, HRH2, HS6ST2, HSCB, HSD17B10, HSD17B4, HSF1, HSP90AA1, HSP90AB1, HSPA12A, HSPA1A, HSPA2, HSPA4, HSPA5, HSPA8, HSPA9, HSPB1, HSPD1, HSPE1, HSPG2, HTR2A, HTR3A, HTRA1, HTRA2, HTT, HYAL1, HYCC1, IAPP, IARS1, IARS2, IBA57, IBSP, ICAM1, ID2, IDH1, IDH2, IDH3A, IDH3B, IDO1, IDS, IDUA, IFI27, IFIH1, IFNA1, IFNA2, IFNB1, IFNG, IFT56, IGF1, IGF1R, IGF2, IGF2BP2, IGF2R, IGFBP1, IGFBP2, IGFBP3, IGFBP5, IGFBP6, IGH, IKBKG, IL10, IL11, IL13, IL17A, IL18, IL1A, IL1B, IL1R1, IL1RAPL2, IL1RN, IL2, IL2RA, IL2RB, IL3, IL4, IL5, IL6, IL6R, IMMT, INF2, INPP5E, INS, INSR, INTS2, IRAK1, IRF4, ISCA1, ISCA2, ISCU, ITGA2B, ITGA4, ITGAM, ITGB1, ITGB2, ITIH4, ITPR1, IVD, JAK2, JUN, KARS1, KAT14, KAT6B, KCNA5, KCND2, KCNH2, KCNH5, KCNJ10, KCNJ11, KCNJ5, KCNK1, KCNN4, KCNQ1, KCNQ2, KDM1A, KDR, KGD4, KIF1B, KIF23, KIF5A, KIF5B, KISS1, KIT, KITLG, KLF1, KLF4, KLK3, KLK6, KLRK1, KNG1, KRAS, KRIT1, KRT14, KRT18, KRT19, KY, KYAT1, L1CAM, L2HGDH, LACTB, LALBA, LAMA2, LAMP2, LAP3, LARGE1, LARS1, LARS2, LCK, LCN1, LCN2, LDHA, LDHAL6A, LDHAL6B, LDHB, LDHC, LDHD, LDLR, LEP, LEPR, LETM1, LGALS1, LGALS3, LGALS4, LGALS9, LHCGR, LIAS, LIF, LIN28B, LIPA, LIPE, LIPT1, LIPT2, LMBRD1, LMNA, LMNB2, LMO1, LMOD1, LONP1, LOX, LOXL3, LPGAT1, LPIN1, LPL, LPO, LRFN4, LRP12, LRP2, LRPPRC, LTA, LTF, LY96, LYRM4, LYRM7, LYRM9, LYST, MADCAM1, MAF, MALSU1, MAOA, MAOB, MAP2, MAP2K1, MAP3K3, MAP3K7, MAPK1, MAPK10, MAPK14, MAPK3, MAPK8, MAPT, MARS1, MARS2, MB, MBL2, MBP, MBTPS1, MCAT, MCCC1, MCCC2, MCEE, MCL1, MCU, MDH1, MDH1B, MDH2, MDM2, ME1, MECP2, MECR, MED1, MET, MFF, MFGE8, MFN1, MFN2, MFSD8, MGAM, MGME1, MGMT, MGST1, MIA, MICOS13, MICU1, MICU2, MIEF1, MIEF2, MIF, MIP, MIPEP, MITD1, MKI67, MLANA, MLDHR, MLIP, MLN, MLXIPL, MLYCD, MMAA, MMAB, MMACHC, MMADHC, MME, MMP1, MMP14, MMP2, MMP3, MMP8, MMP9, MMUT, MOCS1, MOCS2, MORC2, MPC1, MPC2, MPI, MPL, MPO, MPV17, MRM1, MRM2, MRM3, MRPL1, MRPL10, MRPL12, MRPL23, MRPL24, MRPL3, MRPL33, MRPL34, MRPL36, MRPL38, MRPL39, MRPL40, MRPL44, MRPL45, MRPL48, MRPL50, MRPL51, MRPL52, MRPL58, MRPS12, MRPS14, MRPS16, MRPS18A, MRPS18B, MRPS2, MRPS22, MRPS23, MRPS25, MRPS26, MRPS27, MRPS28, MRPS30, MRPS34, MRPS5, MRPS7, MRRF, MSRA, MSS51, MSTO1, MT-ATP6, MT-ATP8, MT-CO1, MT-CO2, MT-CO3, MT-CYB, MT-ND1, MT-ND2, MT-ND3, MT-ND4, MT-ND4L, MT-ND5, MT-ND6, MTCH2, MTERF1, MTERF2, MTERF3, MTERF4, MTFMT, MTG1, MTG2, MTHFD1, MTHFD1L, MTHFD2, MTHFR, MTIF2, MTIF3, MTO1, MTOR, MTPAP, MTR, MTRES1, MTRF1, MTRF1L, MTRFR, MUC1, MUC16, MUSK, MVK, MYB, MYBPC3, MYC, MYCN, MYH6, MYL1, MYL3, MYO9A, MYOT, NAA10, NACC1, NADK2, NAGA, NAGLU, NAGS, NARS1, NARS2, NAXD, NAXE, NBAS, NCAM1, NCAPH2, NCF2, NCF4, NCOR2, NDRG1, NDRG3, NDUFA1, NDUFA10, NDUFA11, NDUFA12, NDUFA13, NDUFA2, NDUFA3, NDUFA5, NDUFA6, NDUFA7, NDUFA8, NDUFA9, NDUFAB1, NDUFAF1, NDUFAF2, NDUFAF3, NDUFAF4, NDUFAF5, NDUFAF6, NDUFAF7, NDUFAF8, NDUFB1, NDUFB10, NDUFB11, NDUFB2, NDUFB3, NDUFB4, NDUFB5, NDUFB6, NDUFB7, NDUFB8, NDUFB9, NDUFC1, NDUFC2, NDUFC2-KCTD14, NDUFS1, NDUFS2, NDUFS3, NDUFS4, NDUFS5, NDUFS6, NDUFS7, NDUFS8, NDUFV1, NDUFV2, NDUFV3, NES, NEUROD1, NF1, NFE2L2, NFKB1, NFKBIA, NFS1, NFU1, NGF, NGLY1, NINJ1, NKX2-5, NLRP12, NLRP3, NLRX1, NME1, NME2, NMNAT1, NOA1, NOS1, NOS2, NOS3, NOTCH1, NOTCH3, NPC1, NPM1, NPPA, NPPB, NPY, NQO1, NR0B1, NR1H2, NR1H3, NR1I2, NR3C1, NR3C2, NRF1, NRP1, NSUN2, NSUN3, NSUN4, NT5C3A, NTF3, NTRK1, NTRK3, NUBPL, NUDT14, NUDT6, OAS2, OAT, OBSCN, OCLN, OCRL, ODC1, OGDH, OLAH, OMA1, OPA1, OPA3, OPRD1, OPRK1, OPRM1, OR51E2, ORAI1, OSGEPL1, OSTM1, OTC, OXA1L, OXCT1, OXT, OXTR, P2RX7, P4HB, PABPN1, PAH, PALB2, PAM16, PANK1, PANK2, PAPPA, PARK7, PARL, PARP1, PARS2, PAX6, PC, PCCA, PCCB, PCK1, PCK2, PCNA, PDE2A, PDE3A, PDE3B, PDE4A, PDE4D, PDE5A, PDE7A, PDGFRA, PDGFRB, PDHA1, PDHB, PDHX, PDK1, PDK2, PDK3, PDK4, PDP1, PDP2, PDPR, PDSS1, PDSS2, PDYN, PDZD9, PEMT, PER2, PET100, PET117, PEX1, PEX16, PEX2, PF4, PFKFB2, PFKFB3, PFKL, PFKM, PFKP, PGAM2, PGAM5, PGD, PGK1, PGLYRP1, PGM1, PGM3, PGP, PGR, PHB2, PHGDH, PHKA1, PHKA2, PHKB, PHKG2, PHOX2B, PIEZO1, PIGA, PIK3C2A, PIK3CA, PIK3CB, PIK3CG, PINK1, PITRM1, PKLR, PKM, PLA2G2A, PLA2G2E, PLA2G6, PLAT, PLAU, PLEC, PLG, PLIN2, PLK1, PLP1, PLPBP, PMM2, PMPCA, PMPCB, PNCK, PNKD, PNP, PNPLA2, PNPLA3, PNPLA8, PNPO, PNPT1, POLB, POLG, POLG2, POLGARF, POLI, POLR3A, POLR3B, POLRMT, POMC, POMGNT1, POMGNT2, POMK, POMT1, POMT2, POR, POU5F1, PPA2, PPARA, PPARG, PPARGC1A, PPARGC1B, PPBP, PPCS, PPIF, PPIG, PPOX, PPP1R3B, PPT1, PQBP1, PRDX2, PRDX3, PRDX5, PREP, PREPL, PRF1, PRICKLE1, PRIMA1, PRIMPOL, PRKAA2, PRKAB1, PRKAG2, PRKAG3, PRKCA, PRKG1, PRKN, PRL, PRLH, PRLHR, PRLR, PRMT1, PRNP, PROCR, PRODH, PROM1, PRORP, PRPS1, PRRT2, PRSS12, PSAP, PSEN1, PSEN2, PSG2, PSMG2, PTCD1, PTCD2, PTCD3, PTEN, PTGS1, PTGS2, PTH, PTHLH, PTK2, PTPN1, PTPN11, PTPRC, PUS1, PVALB, PXDN, PXDNL, PYCR1, PYCR2, PYGL, PYGM, PYY, QARS1, QDPR, QRSL1, RAB11A, RABEP2, RAC1, RAC3, RACGAP1, RAF1, RANBP2, RARS1, RARS2, RB1, RBFA, RBP1, RBP4, RECK, RECQL4, REEP1, RELA, REN, RETN, REXO2, RHAG, RHCE, RHD, RHOT1, RIGI, RIPK1, RMND1, RNASE3, RNASEH1, RNASEH2C, RNASET2, RPIA, RPL23A, RPL8, RPN2, RPS14, RPS27A, RPS3, RPS6, RPS6KB1, RPSA, RPTOR, RPUSD4, RRAGC, RRM2B, RTN4IP1, RUNX1, RUNX2, RXYLT1, RYR1, S100B, SACS, SAMHD1, SAMM50, SARDH, SARS2, SAT1, SATB1, SBF1, SCD, SCN1A, SCN2A, SCN4A, SCN5A, SCO1, SCO2, SDHA, SDHAF1, SDHAF2, SDHAF3, SDHAF4, SDHB, SDHC, SDHD, SEC23B, SELE, SELENON, SELL, SELP, SEPSECS, SERAC1, SERPINA1, SERPINA3, SERPINA7, SERPINC1, SERPINE1, SERPINF1, SETD2, SETDB1, SFTPB, SFTPD, SFXN1, SFXN2, SFXN3, SFXN4, SGCB, SHBG, SHH, SHMT2, SI, SIGMAR1, SIL1, SIRT1, SIRT3, SIRT4, SIX1, SKP1, SKP2, SLC11A2, SLC12A1, SLC13A3, SLC15A1, SLC15A2, SLC16A1, SLC16A2, SLC16A3, SLC16A4, SLC16A5, SLC16A7, SLC16A8, SLC17A5, SLC17A6, SLC18A2, SLC19A1, SLC19A2, SLC19A3, SLC1A2, SLC1A3, SLC22A1, SLC22A12, SLC22A13, SLC22A2, SLC22A3, SLC22A4, SLC22A5, SLC25A1, SLC25A10, SLC25A11, SLC25A12, SLC25A13, SLC25A15, SLC25A19, SLC25A20, SLC25A21, SLC25A22, SLC25A26, SLC25A27, SLC25A3, SLC25A31, SLC25A32, SLC25A38, SLC25A4, SLC25A42, SLC25A46, SLC25A53, SLC26A1, SLC28A1, SLC29A1, SLC2A1, SLC2A2, SLC2A3, SLC2A4, SLC30A2, SLC31A1, SLC33A1, SLC37A2, SLC37A4, SLC39A4, SLC39A8, SLC3A1, SLC4A1, SLC4A4, SLC52A1, SLC52A2, SLC52A3, SLC5A1, SLC5A12, SLC5A2, SLC5A5, SLC5A8, SLC6A1, SLC6A2, SLC6A3, SLC6A4, SLC6A8, SLC7A11, SLC7A5, SLC7A7, SLC7A9, SLC8B1, SLC9A1, SLC9A3, SLCO1B1, SLCO2A1, SLIRP, SLPI, SMAD4, SMARCA4, SMIM31, SMN1, SMN2, SNCA, SND1, SNX27, SOCS1, SOCS2, SOCS3, SOD1, SOD2, SORD, SP1, SP2, SP3, SPARC, SPART, SPAST, SPG11, SPG7, SPP1, SPTA1, SPTB, SQOR, SQSTM1, SRA1, SRC, SREBF1, SREBF2, SRSF2, SSBP1, SST, ST3GAL4, ST6GAL1, STAR, STAT2, STAT3, STAT4, STAT5A, STAT5B, STC1, STIM1, STX11, STX2, STXBP2, SUCLA2, SUCLG1, SUCLG2, SULT1A3, SULT2B1, SUOX, SUPV3L1, SURF1, SV2A, SYNJ1, SYP, TAC3, TACO1, TACR1, TAFAZZIN, TALDO1, TANGO2, TARDBP, TARS2, TAS2R14, TAT, TBC1D24, TBCD, TCF4, TCF7L2, TCIRG1, TCN1, TCN2, TEFM, TERT, TET2, TF, TFAM, TFAP2A, TFB1M, TFB2M, TFPT, TFR2, TFRC, TG, TGFA, TGFB1, TGFB2, TGFBR2, TH, THBD, THBS1, THPO, THRA, THRB, THRSP, TIGAR, TIMM10, TIMM17A, TIMM21, TIMM22, TIMM44, TIMM50, TIMM8A, TIMM8B, TIMM9, TIMMDC1, TIMP1, TIMP2, TJP1, TK1, TK2, TKFC, TKT, TKTL1, TKTL2, TLR2, TLR4, TLR9, TMEM126A, TMEM126B, TMEM127, TMEM165, TMEM177, TMEM186, TMEM242, TMEM65, TMEM70, TMPRSS11B, TNC, TNF, TNFRSF11A, TNFRSF11B, TNFRSF13B, TNFRSF1A, TNFRSF8, TNFSF10, TNFSF11, TNFSF13B, TNNI3, TNNT2, TOMM20, TOMM22, TOMM40, TOMM5, TOMM6, TOMM7, TOMM70, TOP1MT, TP53, TP73, TPD52-MRPS28, TPI1, TPK1, TPM3, TPPP3, TRAP1, TRAPPC12, TRDN, TRH, TRIM33, TRIM35, TRIT1, TRMT10C, TRMT5, TRMU, TRNT1, TRPC1, TRPC5, TRPC6, TRPC7, TRPV1, TSEN2, TSEN54, TSFM, TSPO, TST, TTC19, TTC9, TTR, TUBB3, TUBGCP6, TUFM, TUG1, TWF2, TWNK, TXN, TXN2, TYMP, TYR, UCN, UCP1, UCP2, UCP3, UEVLD, UGP2, UGT1A1, ULBP1, UMPS, UNC13D, UNG, UPB1, UQCC1, UQCC2, UQCC3, UQCR10, UQCR11, UQCRB, UQCRC1, UQCRC2, UQCRFS1, UQCRH, UQCRQ, USB1, USF2, USP1, VAC14, VARS1, VARS2, VCAM1, VCP, VDAC1, VDAC2, VDR, VEGFA, VHL, VIM, VIP, VIPAS39, VPS13A, VPS13C, VPS13D, VPS33B, VTN, VWF, WARS2, WDR4, WDR45, WFS1, WT1, WWOX, WWTR1, XBP1, XDH, XIAP, XK, XPNPEP3, XPO1, XPO5, XRCC6, YAP1, YARS1, YARS2, YBEY, YME1L1, YWHAE, YWHAH, YWHAZ, YY1, ZAP70, ZBTB7B, ZEB2, ZFYVE26, ZNF746, ZNFX1, ZZZ3
Column: 12885_2025_14319_MOESM7_ESM.xlsx-Sheet1-Gene_Symbol_From_GeneCards

Paper: PMC12096505 (part 2 of 2)
